Paper: PMC13144329
Gene lists read by software from the paper's tables and supplementary files (Rummagene). Names were converted to human gene symbols, whatever the organism studied; row order is not kept.

Column: 41467_2026_71450_MOESM9_ESM.xlsx-Sheet1-Unnamed_22
Genes (1311): ZNF705G OR5M8 CYSRT1 RGPD5 APOBEC3A GPSM3 LGALS9 CXXC5 CCL24 VN1R4 TNFRSF14 KREMEN2 SPATA31A1 OR51L1 OR4K15 ANKLE1 ORC5 CCDC87 IFNA6 SPRY3 GPR25 CROCC PRR20D FOXD3 ZNF705A DTX2 GH1 CATSPER2 SLC27A5 RUMY1 TIMM23B HSPD1 RPS20 FTH1 SNRNP25 PHF1 AJUBA TAPBP GOLGA8B SAXO2 DDAH2 ERF LILRA5 NEURL2 NOTCH2NLA OR2T11 ASNS APOBEC3C BOLA2B ARF6 AGAP4 TMEM154 MGAM CCDC85B GGT1 CYBC1 GOLGA8A NSF SPDYE2 OR1L6 RNF139 CHL1 PARG MBD3L5 IFNA17 TMEM208 HPR DEFB106A DPYD LY6G6F ZNF717 LENG1 AMY1B FAM90A1 MPV17L GOLGA8T TPSAB1 NOTCH2 WASHC2C WDR81 H4C16 DNASE2 OR2T1 ABHD16B UCKL1 TAS2R43 KIR2DL1 NUDT16 VPREB1 OR1N1 ZBED8L H2AC12 MISO1 PPP1R27 DND1 JSRP1 GTF2H4 FRG2 ZNF439 LCE2D SPDYE6 POTEC RIMBP3C ZBED1 KRT31 FAS HAMP DYNLL1 PRAMEF25 POLR2I NPIPB11 AIG1 AQP12B SH3BGRL3 RUMY2 KRT34 POTEB TBC1D17 H2AX CLEC18A ZNF253 OR4M2 PRR7 AGRP MICA ZBTB32 PSG5 FUT2 BTNL8 OR4N5 OR10H2 H3C6 SPATA31G1 OR1S2 ENO1 SPEM1 AADAC OR2T2 CSNK1G2 GOLGA6A UQCRQ IFITM3 DEFB105B ZNF837 TRAPPC1 KLRC2 DHFR2 MBD3L4 NCF1 RAB40B RPP25 TMEM128 GSTA3 TCERG1L ZNF417 CCDC50 ZNF555 OIP5 SEC22B LIN37 UGT2A3 GTSE1 PSG2 BMAL2 ID1 TP53TG3 OR4S2 HSPA1B NDUFA6 PSPN OPN1MW H2AC19 XKR5 BABAM1 SPATA25 RASD1 OR12D2 CSH1 PRR14 EIF5AL1 PDF OR4M1 PRR23B PAQR4 DMC1 PPP1CA NR0B2 PRAMEF27 EDF1 ANTKMT ZNF320 ASPSCR1 NUDT15 GTPBP3 MPV17L2 EEF2KMT ICAM1 REP15 BTNL2 KLF1 ZNF732 PRDX2 CXCR1 MIF GOLGA8R SAA2 RPRML DEFB4B FN3KRP CLEC18C OR13D1 CNPY2 OR52E2 PSG6 APCS OR2A42 CRLF2 PLSCR3 UBXN6 NPIPA3 TLCD2 MAPT H2BC14 EPPK1 KMT2B PPP1R3E OR10A2 H2AC4 GOLGA2 NPRL3 AMY1C CCL3L3 IQSEC3 ZNF747 UVRAG SYNE1 HGFAC BORCS6 CELA3A PRAMEF4 GPT MUC3A DEFB130B NOMO1 EGFL8 OR7G2 PRAMEF13 SULT1A3 AGPAT1 PI4KB H2AC20 LCE3C ZNF90 GSTT2B SRGAP2B ZNF705B TUBB H2AC16 ACOT8 GSTT2 PSMB9 ZNF141 OR2T33 ZNF778 H4C4 LCE1A PRAMEF5 NUTM2F ATAD3C PKD1 LIMS3 FCAR PLA2G10 IFNA1 IFITM1 H3C8 SFTA2 ADM5 OOEP GGTLC1 DOLPP1 TMEM177 SAP25 ZNF431 MRPL41 H2AC1 DEFA1B NPY4R MALL ZNF28 MRPL57 TPSD1 DDR1 MRPL34 ZNF57 C17orf58 PCDHGA3 ZNF440 C1QTNF9B SDHA IRX5 ZNF205 EMC6 CGB2 PPIAL4D GPR135 TMEM203 CTAGE8 FAHD2A AGAP5 OR4F5 MOSPD3 OR2K2 FUT3 SPSB3 POLR1H OBP2A SRGAP2C TP53TG3B PRPS1L1 HOXB4 ANKRD61 CHRFAM7A OR2A1 C6orf47 SMIM30 SSNA1 GABARAP OR9G1 OR2Z1 NPIPA2 AP4M1 PRELID1 C11orf86 CFC1B GATA3 IL9R SULT1A1 ATAD3B ANKRD30BL CCNG1 RLN2 CTAGE6 MICB PSG3 SP2 ZNF689 DBP DEFB104A SMIM22 UBE2M WDR45B FAM153A CENPX OR8J3 ZNF584 DEFA3 ZNF107 NAGLU PAFAH1B3 KIFC1 H4C13 GGTLC3 RASA4B XKR3 TRIM74 H3C7 PRAME FAM209A ZNF93 NCBP2 STK38L EME2 OR1D2 CIRBP PSENEN PCDHB5 TRIM64 OR10H5 KIR2DL3 RUMY4 ANKRD30A GOLGA8K ACSM5 SOX1 CDK5RAP3 TMEM179B ZNF701 MT1E NUTM2A RFPL4A RPL37 LYSET CEBPD OR10K1 EIF3C DEFB131B RPS27A HNRNPA1 PCBP2 PILRB PPIAL4E AGAP6 TCAF2 TTC9C SPATA31A3 ANKRD36C PPP1R14B EIF3CL ZNF726 ACOT1 ZNF99 STRC H2BC18 ZNF595 OR4F16 KLRF1 MARCKS CSKMT OR2F1 UBXN1 TREX1 TEKT4 IGFLR1 KCNMB3 LILRA1 CCDC74B CTAGE4 UPK3BL1 TAS2R31 LENG8 OR7D4 ZNF761 SPDYE3 PDE4DIP PCDHB10 HSH2D FAM86B2 H2AC7 CCL3L1 IRF3 C16orf86 HNRNPCL1 OR7E24 ZNF426 ATP2B2 OPN1MW3 PODNL1 ZNF525 ZNF20 HRCT1 H2BC1 GAA IRF7 ZNF808 PRAMEF1 POLR2J3 FUZ RPEL1 BTLA ATP5MGL DEFA1 OR5H2 MAMSTR KIAA2013 TMEM190 ZNF430 BHLHA15 TUBB2A PYCR1 POTEB3 SPEM2 ANP32D LGALS7 OPN1MW2 IGFL3 TAS2R46 H4C7 OR7A17 SULT1A4 ZNF845 RFNG RFPL3 STK4 AQP10 HES4 PKMYT1 WFIKKN1 PTGES DCXR GTF2IRD2B OR7D2 FAM174C ADGRG7 TAS2R30 OR2T5 CGB8 CFHR4 TLE6 AMY2A RNFT1 H3C11 CEMP1 RPS2 ZNF714 DHRSX TSPEAR PCDHGA4 H2BC17 C10orf95 TAAR9 RLN3 OR52I2 IRF2BP1 RASA4 CD2BP2 PFN3 HOXA6 ACKR1 DEFB108B MISP H4C3 UBN1 CXCL1 TRPT1 ZNF468 TGIF2LX PNKP TBC1D26 PHPT1 AQP12A NSA2 TRIM40 H4C11 HNRNPUL2 POTED OR2L3 GOLGA8N RHPN2 OR14J1 FTO OR2V1 SYP H2BC21 NPIPB8 POLR2J2 SNAPC2 SBNO2 PRAC2 OR4N2 IFNL2 TIGD1 PPIAL4G TP53TG3F NUPR2 ARL16 NABP2 HCST OR8K3 ZNF92 ZNF83 PPIAL4A ZNF91 NOL12 MBD3L2 ZNF497 IFNA7 GOLGA6L22 KRT16 OR1L4 NPB C22orf23 CSHL1 GH2 FTCD PSG4 NAA38 TEX44 H4C9 ZNF888 H2AC15 MUC20 MRPS34 RPL32 KIR3DL2 U2AF1L4 TMEM278 H2BC5 RGPD1 H2AC21 KRT14 GRINA IGFALS DEFB4A CIC KIR3DL3 GCAT ZNF254 GOLGA8J FFAR3 DEFB130A ARHGAP27 NPIPB13 CCDC137 RLN1 ZNF594 ABCC6 NDN CNOT3 A1BG H1-1 TMEM134 PPT2 ANKRD30B NPY4R2 ARHGAP11A AMY1A DDTL ZNF764 MOCS3 RPS8 P4HB NUDT4B HCRT DPPA5 MRGPRG HMX3 PRR20B OR4A16 OTOP1 OR10C1 GOLGA6C ARHGEF5 RGPD2 GGTLC2 RNF224 DUSP2 AGAP9 GREP1 DOP1B PSG1 TBX20 OR5K1 ZNF324B FOXE3 GPX4 TUSC2 CLECL1 KIR3DL1 STK11 PRAMEF33 RINL DPAGT1 MUC5B OR5M10 IL10RB CEACAM6 RING1 OPN1LW DEFB107A RNF181 LSM10 HMGB4 GPR152 LGALS7B RHCE ZNF611 H4C5 OR2T4 SET SIX6 H2AC14 ATAD3A SH3GL1 GCSH OR4C12 UGT2B7 RNF31 PPP1R2B CNTNAP3B H2AC6 KCNQ2 OR2G6 RAB24 ASMTL PDE4A SRGAP2 CYP2A13 GPHA2 LENG9 DEFB104B CGB5 CSH2 FITM1 MST1 SPACA4 POLE3 DEFB107B OVOL3 SLC2A3 TRIM49D1 H2AC17 KIR3DS1 LIMS1 CLCNKA C19orf67 THOC3 PRB1 NPIPB9 S1PR5 DGCR6L TMA7 DDT PDXDC1 CFL1 FNBP1 NPIPB6 RAC3 KIR2DS3 SIRPB1 SHC1 PDCD6 CKS1B LHX1 GRAP OR2B6 C8orf33 CBARP TPSB2 OR2T6 WASHC2A BOLA1 TACSTD2 RPL15 OR52I1 TMEM191C HMGN2 AURKAIP1 LCN12 OR10H3 NPIPA8 UBE2C ZNF208 GSK3A HSPA1A CCDC74A NDUFA3 GTF2F1 TSEN34 ATOH7 OR4N4 UBD H1-6 KIR2DL4 XCL2 POU5F1B TSBP1 BCAP31 NPIPA5 EIF4A1 TMEM191B ASF1B OR10S1 CGB1 OR2W3 SAMD1 PYGO2 CBX1 RBM14 RUMY3 DEFB105A PPIA KIR2DS4 PCYT2 PPIAL4C SYCE1 SPDYE16 ZNF750 ZNF43 SMG1 PRSS2 IFNA2 SLC35G4 RGPD4 COMTD1 DHTKD1 GPS1 FZD7 ATF4 CCL4L2 CKMT1A MPG ZG16B TDRKH ACOT4 OR4C46 BRICD5 ZNF394 SPDYE5 THOC6 TIMM22 KIR2DL2 OR5T3 SRSF2 GOLGA8O PSMB7 SAA1 GPS2 H2AC11 CCL27 OR6B2 OR6C6 PRM3 PSG7 CLEC18B POLL H2AC13 GPR32 PPP1R11 PSG11 HSPB6 TBCD CFHR1 NPIPA1 DNAJC28 MT1M IL4I1 KDM7A CDK11B TRIM49D2 MIDN KHDC1L PLCXD1 PLEKHM1 NPIPB2 RFPL1 LCE3B GOLGA6B OR5L2 OR10K2 PYDC1 CUTA PRAMEF2 SPAG11B PDPK1 RNF39 GARIN5B SLC25A52 CYBA HNRNPA3 AP2A1 GOLGA8M ATP2C2 AMY2B CLEC2B H3C10 SLX1A C9orf78 OR9G9 KCNJ3 SIX5 MSTO1 ZNF77 GOLGA8H GPR52 GSTM5 OR2T10 RPL29 PPIP5K1 LRRC45 MT1H FDPS UPK1A GPANK1 IQCJ IFNA8 CACNA1F EEF1A1 CEACAM3 RPS18 TRIM49C KIR2DS2 CLDN6 H4C8 LILRB4 FREY1 H4C12 OSTN RNASEK ALYREF PCOLCE PCDHB12 RIMBP3B H1-3 TIMM23 ZNF280B FBXW4 PRSS3 SPCS3 RPS5 ESRRA ETV2 RGPD6 UTS2B MT1A AZGP1 GAS6 NCR1 SLC6A8 H2BC13 OR4F21 TSHB NPIPB12 CLPS GOLGA8Q PCDHB14 ATP5F1D IFNA16 CGB7 LCE3E TSSK2 SPDYE17 OR4C11 IFNA4 H3C12 PRKRA SLC27A3 PSMB8 SLC52A2 IFNA10 RPS16 GOLGA6D VPS53 IL5 TPTE2 TOP3B POLR3K IFNA14 RNASEH1 FAM90A26 KMT5C CLPSL1 POM121C CCDC188 ZNF446 TRNAU1AP PRAMEF10 WDR24 CBR3 PRR20E ZNF578 ANTXRL IGSF3 DEFB136 OR4P4 ZBTB12 XCL1 SAPCD1 IMPDH1 CDSN COG6 LBX1 DEFB106B LILRB2 RPL21 GOLPH3 H2BC12 CLEC4G LCE3D LCE1E HNRNPCL2 GTF2IRD2 ARHGDIA RIMBP3 PDPR OTUD6B RPLP1 IL27RA ASH1L KLRC3 SLC35G6 FAM229A PRSS1 GNG14 RPS3A MCCD1 BOLA2 TMEM223 FKBP2 TMEM160 FARSA MYL11 PSME1 PLA2G4C ZNF813 MUC21 JADE1 NDOR1 APOC4 OR4C3 RPL10A CFHR2 MLST8 APOBEC3B ZNF324 SMIM29 TEX28 FLAD1 ZNF705D FBXW5 VAMP2 ZNF138 FAHD2B MYADML2 CLCA4 PRAMEF26 ADAMTS7 NTN5 GTPBP6 SIRT7 VHLL CHRNA7 OR4F29 COQ10A LRCH4 USP20 H2AC18 SLC37A3 KIR2DS1 CFAP20 MESP1 GEMIN7 ZNRF4 LCE1D SPATA31D4 ARHGEF35 IGFL1 PRAMEF14 ZNF718 POLR2J SYT2 ZNF526 ANKRD36B SPAG11A ACKR5 LAIR1 FAM86B1 RHBDF1 APOBEC3F SPRN H3-7 RPL9 REG3A PNPO EMC9 NTN3 ANAPC11 PF4 ALKBH7 SERTAD3 NPIPB4 GALK1 SCAF1 C19orf33 VRK3 ENTREP3 IFNA21 SSTR5 GNG3 OR2T35 SLC39A1 RPL36 LGALS9B AGFG2 SDF2 LILRB5 UBE2S SZT2 ZNF738 NME3 KIR2DS5 OR2T29 NANOS3 ROGDI FOXB1 MCPH1 OR2H2 SUMO2 H4C14 OR51A2 TP53TG3E UFSP1 CNTNAP3 RITA1 FLYWCH1 DPCD DUSP22 SPDYE2B SLC2A14 ZNF600 FRMPD2 TUBB2B H3C4 CR1 DCAF11 PRR23D2 KRT17 BTN3A2 BTNL3 PSG9 TRIM64B RPL34 ZNF85 TP53TG3D FLG ICAM4 ZSCAN10 OR5M1 RPL36AL FAU H2BC12L RDM1 TP53TG3C AGER APOBEC3G CARHSP1 KIF25 ACOT2 STOML2 CDC42EP5 NANOG H4C6 OR1S1 SLC6A18 ACKR4 ANKRD65 HSPA1L EMC3 NDUFAF8 OR52M1 HMBS TBC1D22A CDK2AP2 IFNA13 CELA3B KANSL1 LPA TCAF1 LAIR2 PRR20C CYP2E1 NPIPA7 OR2T12 ANKRD36 SPDYE1 ABHD17A PRR20A OR11L1 TAS2R20 DCTPP1 GHSR ZFP36 HNRNPCL4 SHISA7 CFD PTOV1 ZNF799 MPND HDAC4 MBD3L2B PPIAL4F CTAGE9 CST2 ZNF66 GABRG3 LHB PFN1 RANBP6 PRH1 ZNF680 CLCNKB CFHR3 PSORS1C1 CDK11A ST3GAL5 LGALS9C ZNF816 LIAT1 RHD OR10P1 MOGS POTEB2 CD248 C1QTNF12 OR51A4 DDX39B H2AC8 DEFB103A PSG8 NTF4 HMGB1 UPK3B GBA1 OR2F2 POM121 PRTN3 OR4F6 LCE2B TRIM64C SPDYE4 GRAPL APOC1 SLC9B1 GOLGA8S IFITM2 DYDC1 RBAK OR2AP1 OCLN NUDT9 CLIP3 ACD LOC102724197 RPL28 NUP62 SEBOX PRR23D1 RPL5 ELOA2 BCL2L12 CSNK2A3 DEFB103B H1-4 LBX2 MAFG MT1X OR11G2 ACTRT2 KLRC1 PCDHGB7 MISP3 NIFK RAD9A HCFC1R1 SPATA31A6 SAT2 H4C15 RRN3 HYAL2 PTBP1 NPIPB15 IRX4 NUBP2 TMEM107 UQCC6 OR10A5 CES1 ZNF556 IQCF2 TOB2 HNRNPCL3 SP9 GJE1 SPMAP1 C11orf98 PCDHGA9 C6orf15 DNAJB1 SIGLEC11 DRICH1 ZNF765 SPDYE8 NUDCD2 RSRP1 NUTM2B TRIM73 RPL13 DOC2B OR4F3 OR2A2 FIMP1 MPDU1 RAB3A TAP2 WBP1 SULT1A2 NPIPB3 LSM2 PLAC9 MBD3L3 TMEM238 C5AR2 SLX1B NOMO2 BRD2 ZNF287 TPTE OR9A4 RNF186 KRT35 C22orf42 LILRB1 ZNF48 MBOAT7 H4C2 C2orf81 RNF208 CD69 NPIPB5 CCL3 FBXO3
